Source: Rummagene, which extracts columns of genes from supplementary tables. Genes are given as human symbols even where the study used another organism, and not in the table's order.

Genes (5): CLCNKB, SLC12A3, CASR, SLC26A3, SLC12A1
Column: genes-08-00139.nxml--Gene
Caption: four mutations in SLC12A3 (Figures S15–S18 in Supplementary Materials). These mutations are summarized in **Table 1**  Mutations associated with Bartter syndrome and Gitelman syndromeCLCNKBCASRSLC12A1SLC26A3SLC12A3

Paper: PMC5448013
